Paper: PMC4339106
Source: Rummagene, which extracts columns of genes from supplementary tables. Genes are given as human symbols even where the study used another organism, and not in the table's order.

Column: 12879_2015_Article_804.nxml--Unnamed_0
Caption: gel electrophoresis (PFGE) was applied to assess clonal-relatedness between the isolates having the serotype O1**5**  Antibiogram of the EAEC isolates with the same serotypesS17S18S19S20S26S27
Genes (6): RPS18, RPS27, RPS19, RPS20, RPS17, RPS26
